Paper: PMC10543519
Source: Rummagene, which extracts columns of genes from supplementary tables. Genes are given as human symbols even where the study used another organism, and not in the table's order.

Column: 417_2023_Article_6085.nxml--Unnamed_0
Caption: of low-density lipoproteins and triglycerides (all continuous) in case of mitogen-activated protein kinase 3 (p=0.0**4**)  Result of logistic regression. Result of logistic regression between AMD-variable (dependent) and autoantibody-level (independent) adjusted for smoking, HbA1c, BMI, LDL, HDL and TriglyceridesLogistic regression (per1000U)MAPK3GPX4CLUSLYZTFINSPRKCSHHSPA1A
Genes (7): TF HSPA1A GPX4 LYZ MAPK3 PRKCSH INS

Column: 417_2023_6085_MOESM1_ESM.docx-0-Abbreviation
Caption: manufactured in our lab using a non-contact piezo-dispenser (SciFEXARRAYER S3, Scienion, Berlin, Germany). The 6**1**  (DOCX 17 kb)
Genes (55): PPIA GLUL SNCA SCFD1 NTF4 GFAP IGLL1 ACTA1 USP10 BDNF UCHL1 MUC5B SPTA1 GNB1 GPD2 ENO2 SRP14 OGFR CKB ANXA5 SNCG CALR CA2 APOA1 HSPE1 TF NTF3 TNNI3 SFN HSPB1 MBP INS TNF MAPK3 LYZ DPYSL2 PRRT2 TOP1 PRKCSH FN1 PDIA3 ACO2 HARS1 DCD HSPD1 GPX4 VEGFA TG ALB SOD1 TTR HSPA1A PEBP1 PLPPR3 GAPDH
